Paper: PMC11556295
Source: Rummagene, which extracts columns of genes from supplementary tables. Genes are given as human symbols even where the study used another organism, and not in the table's order.

Column: v1.xml-Table_2-Gene
Genes (62): DENND4B, RASL12, RAB20, CRELD2, HOOK2, SLC11A1, PHOSPHO1, MPRIP, VMP1, FKBP5, CDHR2, KLHL18, LAPTM4A, DST, MYO5C, SRF, CAMP, SELPLG, ZEB2, NRXN2, PIM1, TNFSF10, NCDN, PEPD, LYN, SBNO2, OSM, SYNJ2, SYPL1, SLC10A6, AQP3, ARID5B, LIPC, TOP1MT, RPS6KA2, CLK2, INPP5A, PPP1R10, AIM2, SOCS3, MNDA, ATP6V1B2, TNFSF9, ICA1, MUC4, BCL3, RPRD1B, MAML3, IFITM2, DNAAF5, GSDMC, ATXN7L1, KIAA1549L, ZPLD1, TRIM15, FRMD4A, BANP, PRPF39, SAMD14, NFATC2IP, NACC2, PACS2
